Paper: PMC6814821
Gene lists read by software from the paper's tables and supplementary files (Rummagene). Names were converted to human gene symbols, whatever the organism studied; row order is not kept.

Column: 41467_2019_12801_MOESM8_ESM.xlsx-output_table-Gene_name
Caption: cellular elements, as well as by external factors including hypoxia, smoking, pollutants, chemo-drugs and radiation44,4**5**  Supplementary Data 5
Genes (785): ARPIN, KEAP1, EEF2, LMNA, SLC7A1, BTG2, CMC2, GATC, CCDC142, MYO10, RBM15, ENDOG, MRTFB, ERH, ZNF786, VMP1, EIF5B, CHD2, VTN, SPINT2, TMED4, EPHA2, RPS27, RSRC2, ASH1L, TMEM97, ARRDC1, SCARA3, PAK4, KMT2E, MOGS, FBXO10, TMEM140, LGALS3BP, RPS3A, ATN1, B4GALT5, SELENBP1, ATP5F1C, TOB2, MSL2, BAIAP3, TSSK6, VAMP3, RXRA, IST1, NPRL3, ENTPD6, RERE, PCF11, NAF1, CDH1, PIM1, SESN2, RSAD1, PI4K2A, ALDH3A2, YWHAZ, CC2D1A, PLEKHG2, NFE2L1, RBM14-RBM4, ZRANB1, SURF4, NCOA6, MCM5, CD164, TAF3, TMEM51, SMAD1, SMURF1, ZBTB40, GLIS3, TMEM263, BLTP2, MAFF, HGS, PSMD10, CAST, GTF2F1, UBE2O, ZNF16, KIF3B, MYL6, PIGM, DUSP4, LRP6, SRCAP, MTCL1, WFS1, SRC, SETD5, RUMY2, AMIGO2, ZNF787, KMT2A, LATS1, MRPS25, ANKRD33B, SLC23A1, HNRNPA0, RPL6, PPP2R2C, ITGAE, AOPEP, NEURL4, AHCTF1, OS9, PIK3CD, SPSB2, SNX33, TWF1, CANT1, ZACN, NDST1, RTL5, HNRNPA1, MISP, ZSCAN22, YLPM1, PLEKHF2, RLF, ABITRAM, VCF1, ZC3H15, CHMP6, KHNYN, SLBP, OCIAD1, TTC1, FAT1, UBE2C, CTDSP2, ABI2, SLC39A14, FMN2, ENC1, CCAR2, API5, KIF20B, EXOG, SSB, NUSAP1, ITM2B, CCT4, TENT5B, SEC16A, TM9SF4, BTF3, FAM171A1, TCEAL4, TIMCC, RPL10, MAML3, BIVM-ERCC5, CD24, TRIM44, CST3, DTL, AAAS, SLC38A7, NOP58, PNN, DLG5, BCL9L, ACP1, H3-3B, CXCL5, LSM3, CD99L2, SLFN5, EFL1, CFAP97, MGLL, CISD2, C1orf116, SIRPA, PROSER1, NCEH1, PEAK1, PRPF19, CLP1, ITGA3, PLEC, EXOSC4, PRRC2B, BCL2L2-PABPN1, LEO1, HMGN2, TRNP1, HEXIM2, SMARCA4, ZSWIM6, ZNF839, NDUFAF3, SLC20A1, DENND4C, PRRC2A, CHPF, LRRC14, DHX34, MDH2, FERMT1, CYP2S1, TSLIG3A, ALOX12B, SETD2, METTL25B, ANTXR1, DGKG, ZNF865, LRRC8A, SLC9A8, INCENP, ARL4C, C19orf25, PRNP, TXNRD1, EEA1, SPIN4, DIABLO, SPSB1, YAP1, MED18, TMED9, MEMO1, LEPROTL1, ZBTB7B, ABCB8, CLINT1, CFLAR, ZMIZ2, PDXK, BAG4, SERTAD2, RAB11FIP5, CNOT12, JPT1, MFSD12, SBF2, ZNF202, SMAD5, LDLRAP1, PBK, AK3, TIMP2, PRICKLE3, ZC3H12A, ITPK1, CERK, CYTH2, ZBTB4, REL, POLDIP2, TMEM41A, CSTB, RARB, NAA50, ZC3H7B, RUMY4, VARS1, NRARP, NSA2, TNFRSF10D, TTC4, GOLGA7, BOD1L1, CYTH3, DHX33, ADIPOR2, GGA3, LY6K, IGSF3, JADE3, SLC38A10, ARID1A, MAF1, ZNF445, HOXC9, DMAC2, DDX59, AKAP1, CHCHD2, ASPHD1, RBCK1, MNT, EIF2A, H6PD, TUT7, PLEKHF1, SRRM2, ZDHHC16, GATAD2A, DDX28, SMARCE1, TUG1, DVL3, VDAC2, ATP6V0E1, ISY1-RAB43, STK4, NAPA, YY1, KLHDC4, KCNH1, DHFR, SLC35A4, HNRNPC, SUMF2, BCAP31, KLHL36, RNF14, SLC51A, POU4F1, NLGN2, LMAN2, KMT2B, KNOP1, ESD, TRIM52, DTX2, POLD1, KCNF1, MAP3K11, CCDC57, SMC3, LTAP1, EXT1, CD46, PPP1R9B, MRPL14, RPL7, GLYR1, MAML2, DESI1, AXIN1, CHMP2B, SETD1A, IQCE, SYNPO, SPPL2B, AKAP13, SEC61A1, RUSC2, EPB41L1, TADA3, NT5C, NSD1, ZDHHC6, TAOK3, KDM6B, SEMA3C, TMEM120B, EIF4G3, RHOB, FOXL1, RTL6, MCL1, TRIM11, BCORL1, R3HDM1, RCL1, TIGD7, TTI1, MRPL32, TMEM147, UBE2N, COMMD3, TRAM1, C11orf86, CNNM1, NKX2-5, PAPPA, ZFHX3, TM4SF4, QSOX1, SNRNP70, ZNF609, SLC35C1, CERS2, CAPRIN1, DHX8, YBX1, WBP2, THTPA, NARS1, ZNHIT6, MGA, CC2D1B, CDC37, STIM1, NRSN2, NPM1, DCAF5, UBP1, SH3BP4, ENO4, FSTL3, TGS1, MGST2, SLC16A6, EGLN1, REST, POFUT1, GSS, MANEAL, CREBZF, DDX42, CYFIP1, ZNF699, RNF6, FIP1L1, FBL, FEM1B, MRPL37, GNPNAT1, ZDHHC5, SLC35A2, GSTP1, PYURF, GINS1, RAB7A, MAML1, LONP2, ZNF777, SMAD6, CRKL, IER3, TMED2, UNKL, MACF1, EARS2, SLC31A1, MFGE8, TECPR2, NACC2, KLF13, FOXO3, LEMD3, CREBBP, ZFP36L1, TAF15, RGMB, GNA12, BICRA, LANCL1, HJURP, UBE2Q1, ZZEF1, PRAG1, LITAF, PTPN12, NHS, SERTAD3, SIN3B, CBX3, ECI2, CENPO, NCOR2, MLLT6, CACNA1H, APBA3, CHD3, FAAP20, SURF6, PIM3, TNS4, DPCD, EPOR, TCF20, ARL5B, WDR81, PDCD5, PLEKHG3, ZNF592, PIGF, FGF2, FAF2, ST3GAL1, FOXK2, RPL13, CMC4, MUC13, CMTR2, NUFIP2, TMEM132A, COP1, OGA, CNNM2, PRKAR1B, KLHL15, ZBTB48, RITA1, MIA2, CSRNP1, MYH9, WDR62, CLCN7, BACC1, ZNF771, ARHGEF1, NFU1, WNT7B, SCYL1, MMP17, AP5S1, FAAP100, METTL14, SNRPB2, JMJD6, USB1, S100A10, MLPH, PPIL4, TBC1D14, AFF1, CAMSAP2, ZSCAN9, COA5, POLE4, ZNF217, HNRNPA3, KIRREL3, NBPF15, PRPF3, HIVEP1, CHMP5, PTGES2, CEBPZ, TRIP10, CAT, WNK1, SPSB3, YTHDF2, WDR74, GAR1, LATS2, SH3BP5L, MAP3K8, NAA15, UTP14C, RNF187, NKIRAS1, SIRT1, KRT80, PNP, KIAA0930, BBLN, RPS19, SNRPA, EVPL, SOWAHC, BAZ1B, MRPS9, SOX13, PARP4, IMP4, NFIL3, EEF1A1, ZHX1-C8orf76, THAP3, ARHGEF2, SEL1L, CEACAM19, PRICKLE4, FAM81A, TXNDC12, GHDC, PTGR3, MID1, PEX11A, STX5, CEBPG, INF2, SNAPIN, PCYOX1, RALB, TXN, AFAP1L2, TUBA1B, TRIM41, EEPD1, UPF1, FOXP4, PMM2, GTSE1, PES1, POLR3H, LAMC1, TRMT61A, NUDCD3, MELK, TXNDC15, FKBP1A, CRTC3, MRPL3, GLIS2, FNBP4, TMCC2, C6orf47, ANKIB1, TBC1D16, INO80, ARHGAP24, MAN1B1, MC1R, DDX23, PDPR, FBXW4, SHROOM3, PLEKHA6, ARL6IP4, RBBP6, TIMM50, PPP1R26, MARK2, HSDL2, ZNF317, FOXM1, AMZ2, TPRA1, CDK13, TMEM230, AHNAK2, HEXIM1, CHST14, PUF60, ZNF133, MYBBP1A, USP10, RTN4RL2, MTG2, NUCKS1, MEPCE, MARK3, FAM111B, FAM107B, GOLM2, PANX1, CDR2, BTN2A2, GGA1, SRGAP1, ASXL2, SMC2, GOT1, POGK, ING5, SIPA1L3, GNPAT, GOLPH3, DTYMK, TNS3, KANSL3, EIF5A, FAM133B, KLHL9, RAB11FIP1, TBC1D9B, PDCD11, ZNF263, DIDO1, EIF3A, STARD7, HYI, NME1-NME2, ZNF235, CCDC137, TNRC6C, EAPP, NAIF1, PEX12, AADAC, EPHB2, VWA1, ERLIN1, CHD7, ANKLE2, IGFBP3, IDH3A, RAD23B, FGD6, GAPDH, EFCAB14, DISP1, WDR77, COASY, SPEN, PDPK1, SACK1G, ADNP, SYF2, MEN1, HLCS, TRIM38, SART1, SMAD3, TLCD2, SARM1, CLIP2, FURIN, MAP2K3, UBE2A, TCF3, AKR1C2, PHF2, MECP2, CHD9, RNF121, MRFAP1L1, PTOV1, GOLGA4, ZNF496, KIF13A, IRF2BPL, FKBP3, REXO1, RALBP1, LENG1, FKBP9, NKAIN4, EEF1G, EHBP1, PANX2, MYDGF, ARID5A, BCL2L13, LARP1, SMIM13, PNISR, TMED3, AGPAT3, NRP1, UGGT1, HSF1, EVI5L, PIGQ, TUFT1, C1orf167, BCAR3, IRS1, APOL2, ACOT13, BCAN, GJC1, NR1D1, RPL36A, STX4, HGSNAT, AP1G1, CCDC43, CNTROB, RPAP3, DEDD2, GGT1, ZNF469, NR2C2, SLC52A2, YOD1, MICAL3, CLEC16A, NHERF2, GPR107, ARF6, FOSL2, RBM22, RANGAP1, SLC10A3, HS6ST1, ENO2, FAM3A, GOLGA3, MORC2, NCAPH2, NXN, PPIG, PDE4D, LRP3, CDIPT, WBP11, EIF4EBP1, EED, ANKRD17, PPP1R11, RAD50

Column: 41467_2019_12801_MOESM5_ESM.xls-Sheet1-Gene
Caption: analysis was done using the newly updated epidemiological data for China at the provincial level**2**  Supplementary Data 2
Genes (10): HBB, TEX2, YTHDF1, DSG3, AKAP13, EPAS1, IKZF1, NOL4, MBD3, PAPSS2

Column: 41467_2019_12801_MOESM6_ESM.xls-1363_Changed_Proteins-Protein_Name
Caption: system and abrogated the YTHDF1 expression with two independent lenti-viral shRNAs targeted to the **3**  Supplementary Data 3
Genes (1281): ARHGAP18, TRIM21, HMMR, SLC16A1, GAA, CDK17, COL12A1, IGF2BP3, MYL9, PLCG2, LYN, CAPN2, TIMP2, DEGS1, TWF1, QDPR, PRR11, SP100, ZWINT, NDUFAB1, FAM135A, GLIPR2, HELLS, LAMP1, TSPAN3, CALB2, CAPNS1, FBXL3, DNASE2, TAP1, NUDCD2, ANTXR2, MMGT1, LDLR, SEC61G, UBA52, SKA2, MSL1, MED15, USP10, SRSF9, CGN, MAGEA10, PACSIN3, LMTK2, GSDME, MELK, RIGI, MDH1, PGPEP1, TXNL4A, CHAC2, DYNLT3, RBL1, COL6A1, MRPS5, ZNF629, TRIM58, HSP90B1, AASS, PLAU, GLTP, APLP2, FAM111A, HSPB1, NOSIP, GRIPAP1, USP13, KIAA1191, NUF2, MAP2, IFT88, ABHD11, PLK1, FBXL8, MAGED1, KDSR, HABP4, PTRH2, UQCRQ, VAMP3, NME4, TSPO, TPP1, PXK, MAD2L1, ABT1, USP5, MORF4L2, HMGCS1, LCMT2, PFN2, CCDC32, NT5C2, CPM, PROSER2, MRPL16, HMGB3, CALCOCO2, SGPP1, ZNF592, COPRS, FEM1C, KCTD1, ADA, ARHGEF2, USP33, PASD1, KLF16, ANXA3, SFRP1, PKM, TMEM128, CYC1, KCTD12, ARHGAP29, ARHGDIA, MBLAC1, MMADHC, NISCH, PTPN2, TTK, ISCU, FBXO9, CSDE1, RBP1, PNMA2, ACAT1, TRA2B, DNAJB6, TRIM47, ISCA2, CHURC1-FNTB, SLC4A1AP, CDCA2, APOL2, LPIN2, ORC6, CSRP1, BET1, NACA, AFAP1L2, ORC1, OR10G3, SDC4, POLR3F, S100A11, AAGAB, RAD54B, ATRAID, EHD2, GNB5, SGSH, RPLP2, LYSMD2, RAB27A, JUND, GPATCH4, VPS26B, RAB6B, EI24, CTNNA3, POLR2D, ARPC1A, HMGN5, ANTXR1, RHEB, DNAAF2, PDLIM1, TRAF1, NIPSNAP1, ASF1A, PPIC, GNB4, NUTF2, SBNO1, EXOSC6, WDR11, GPX4, UBLCP1, TTYH3, GDAP1, DHX33, BMPR2, LONP1, LPIN1, PPAT, BIN1, CEP20, FPGS, KPNA3, PRDX4, RPS18, GINM1, UBR7, HERC4, BECN1, GMNN, ACBD6, PTPN11, RRP1B, CCND3, OXSM, SDF4, EDRF1, CIBAR1, PPT1, HMGCL, EEF2K, LAP3, TRAFD1, EML2, HOXC8, VPS25, UBTF, PDK1, HACL2, TMF1, CLPTM1, EIF3H, HAT1, KLHL15, FSIP2, POLR2G, GRHPR, ANXA6, ITM2B, NEK7, TACC3, LRRC58, INA, DNAJB2, GLMN, STAT2, SRSF8, HMGN4, MTHFD2, NAXE, NCOA4, PCMTD1, THAP11, APOC1, HINT1, TTI1, USP1, ASAP3, H2BC26, CCDC174, AP1S2, LIX1L, MDK, DTYMK, SAMHD1, SLC25A20, FYTTD1, SLC12A4, JAK1, PODXL, ZBTB11, USP14, ERCC2, SLC27A2, ZNF512, NPC2, DNAJA1, KIF20A, TUT1, DOHH, CTNNAL1, TOMM5, H1-5, WDR73, KLC3, MAN2C1, SPPL2A, MAP1B, RAB34, ALDH1L2, ATG10, FAR1, C1D, DNAJA2, KPNA2, ABCD1, EIF5A2, TST, OAS3, SQOR, VGF, SLC7A1, FBXO28, BID, MCMBP, CYCS, NUDT16L1, GNS, PPA1, RFWD3, EID2, LUC7L, UPP1, PRIM1, BPNT1, PPP3CB, CETN3, CPVL, SERPINB1, SAMD9, IMPDH2, DHRS7, MRPL35, PDCD4, KCTD10, NEDD1, CDKN3, FKBP7, DARS2, PITPNM1, RPS2, TDRD7, THBS1, CCDC158, CDCA7, LPCAT2, HEXIM1, CENPK, PCGF6, UQCRC2, PXN, NUSAP1, SPATS2L, ETS1, ATR, PDS5A, LTV1, ALDH1B1, SRM, TXLNG, ATN1, PUS7, QNG1, RAD51AP1, SCD, IARS1, ASRGL1, FAM107B, KLHDC2, UCK2, GUSB, KDM4A, GSTP1, TUBAL3, TBC1D2, C6orf120, ECD, CBS, MRPL10, SLC30A5, CTH, CCNDBP1, CENPC, PRICKLE3, RPS19, CUEDC2, RHOB, STK3, FANCI, NOB1, BUB1, MIS18A, EHD1, KRT18, FPGT, SCCPDH, AP1G1, PRAME, ZNF706, TTC38, C9orf78, C14orf119, ADGRV1, ARL8B, RASA3, NIT1, FDXR, COXFA4, RYBP, LRRC7, GBE1, ENO2, AFDN, HCCS, BTBD10, BUB1B, C12orf60, XRCC3, PARP12, HSPBP1, CDCA3, HELZ2, GNA11, TMEM245, CRELD1, DNAJC3, HAX1, FANCD2, VAT1, STK38L, CKS1B, TDRKH, AFG1L, RAD51C, GINS2, LENG1, BCAT2, NDUFS7, GINS4, MAD2L2, MED31, MYCBP2, CORO1A, MRPS33, TAMM41, KIF20B, SLC66A3, HLA-A, ACOX1, EIF4E, NEK6, RNF114, RNASET2, GOT1, IGF2R, PTK7, PBXIP1, PGK1, EEF1A2, PEG10, RP2, TSPAN6, GRAMD4, RIOK3, SP110, CHCHD6, MRPL15, KCTD9, B2M, RPS28, ETF1, EEF1D, STING1, PTGR3, BAG5, SNX9, MNAT1, ROCK1, RPL27A, UQCRB, DTX3L, RPL29, CD63, PES1, SALL3, NHLRC3, EIF3M, MTA2, ACADVL, DHRS13, CCN1, EIF2AK2, TRIM27, CHKA, RHPN2, TNFRSF10A, ITGB4, HS1BP3, EIF4G1, FAM50B, RPL15, NME7, TRPC4AP, SERF2, TRA2A, MIA3, CDK11A, ANXA4, TJP1, FBXO5, MEA1, CAPG, RAB8A, BTBD1, BACH1, TXNRD1, HAGH, PITPNC1, PCLAF, SMYD2, CRIP2, TRIM25, SGTA, ERCC1, NDUFB3, MX1, RAB3IP, DDX47, BAZ2B, FCHO2, ECHS1, SACK1H, RPL37, TUFM, VPS36, NAA20, YRDC, VPS13A, TOP1, KCTD15, PCK2, GNAI1, MRPL2, CA13, GSK3A, SUCLG1, VPS37B, EEF2, MRPL40, QPCTL, YIPF6, CSNK1D, UBE2C, EIF3E, MARCKS, EEF1B2, CALD1, GLUL, MGLL, RPS7, ACO2, DNPH1, IBTK, GABARAPL2, EXOSC7, MFSD8, CMTR1, YAE1, PML, RPL9, CLEC11A, CEP85, POLR3G, MACROH2A1, SIAE, VPS4A, NIT2, PHF19, CYB5B, PFKL, PSME2, LMF2, ZNF622, PYCR1, P4HB, RCHY1, EXOSC2, ASNS, HSD17B10, RNF115, SH3BP4, MT-CO2, PIGA, TRIM14, ITGA5, SIRT6, NTM, RPS25, CDK4, FSAF1, MELTF, HABP2, FDPS, TRIM5, MAP2K3, MICALL1, RBIS, INSIG2, TCAF1, IFIT2, TPX2, ANPEP, CRIPT, CCDC86, TDP1, COX7C, GM2A, RPL11, AARS1, PSPH, TK1, CYSTM1, FAR2, TRIM16, CDC27, RPL5, GFPT2, KIAA1143, PTGR1, SDHC, PCYOX1, ENDOG, SH3GLB1, CFAP47, MTHFR, HMGN3, CISD1, TRIM11, RAB5A, PRDX5, CYBA, CDK2, NOPCHAP1, PSPC1, CBX5, MOSPD2, RELA, GMFB, RLIM, UBE2E2, CEP55, SLC39A1, QTRT1, UQCRC1, RPS3, EIF4A1, TIMP1, CHEK2, PAG1, NMI, TP53I3, CPOX, GALE, TFRC, RANGAP1, PPP6R2, EBP, RNPS1, ALDH16A1, TES, SPATA20, SHFL, SDHAF2, MAP7D3, ZMYND11, GSS, CHORDC1, SHCBP1, SCARB1, PSAT1, OAT, TPD52, COG6, PHGDH, SYF2, CDC20, TCOF1, PDHB, PTGR2, RBM15B, NUDT21, NDUFA12, DSP, YTHDF1, SPC25, GINS1, RCOR3, CPT2, RDX, DNAJB14, TSLIG3A, OTUB2, NCS1, S100P, RPL10A, KLHL36, RRM2, APOBEC3C, ATP5PF, RIOK2, NDUFV1, PNPT1, ITGA2, TXNRD2, DGUOK, IFIT3, IGF1R, GLB1, TPT1, PRPF18, PUDP, CSK, SYVN1, ASMTL, FBXO3, MIF, GRPEL2, LSM6, HMGB2, NAT14, FRMPD3, RPL7L1, SUPV3L1, LYRM7, PCYT2, CFDP1, RNF10, ICAM1, FECH, CIRBP, RNF170, PRELID1, SLC25A6, RPS5, FHL1, ATP6V0C, TSLIG3C, FAM50A, CNTNAP1, PSMB10, IRF9, STAT1, RTF2, RPS4X, H1-4, ZFAND6, BTF3, COTL1, SLC25A33, NCOA7, BMS1, SNX7, GLS, WWTR1, GPSM1, WDR47, ATXN10, COL18A1, IFT25, SEPSECS, FXN, RPS27, ZCCHC8, CPSF7, SHMT2, MRFAP1, CKAP2, CRIM1, FUCA1, IFI30, FAU, GEMIN6, NFIC, TSR3, DHFR, UBA3, GPATCH2L, PRKCD, SYNPO, NCAPD2, RPAP2, CHST14, CCDC137, WWP2, SDCBP, FITM2, PSMC3IP, CDIPT, PNMA1, EEF1G, NIPA1, CDC123, SNX14, PTGES2, SLC39A7, LAMP2, ARRB2, PABPN1, ASH1L, RPL14, CDK16, DDX55, NRBF2, GCC1, ATOX1, SLFN14, AMIGO2, RABAC1, SOD2, ARHGEF28, TBC1D4, NUCKS1, ELOVL7, MRPS31, C19orf33, COX6C, ADAR, LGALS3BP, CNPY2, WDR54, RPS6, AK4, IDH1, DDX60, RPS21, RPL6, SLC1A5, H1-0, WDR83, HERC5, CUL2, DNAL1, RPL8, AP1M1, RPL3, FAM9C, SEMA4B, KMT2C, SLC4A7, SLC25A3, CPNE3, TMBIM6, SLC41A3, LRPPRC, PRTFDC1, BMP2K, ITPR3, AFAP1, TMEM106B, TMEM165, CSNK2A2, IPO8, CLIC4, AP1G2, RPS16, CCDC8, ENO3, ZNF428, CASP8, FAM162A, IMMT, CWC25, SPDL1, DEPDC7, GGH, TAGLN2, PANK2, PLEKHO2, CALU, UBA1, GDPD1, MLLT11, ZCRB1, ISG15, HEXA, VRK3, DDA1, RPL37A, SLC25A40, FAM111B, CRAT, RPS19BP1, CARS1, TXNDC17, UBE2T, LIMD2, ASB6, MTUS1, PRKCSH, TNFRSF10B, SOX9, KRI1, FAM120C, LSM3, HSP90AA1, H1-2, S100A2, TEP1, HSPA9, SLC3A2, CCN2, NDFIP2, OCIAD1, CIRSR, FAM32A, DBT, FOSL1, CST3, RAD51, PRKAR2A, UBE2L6, REEP6, TOMM34, DSG2, DIMT1, SFXN1, ARHGEF16, PPP1R10, CASP4, IFIT1, MVP, B4GALT1, SSB, SLBP, MSMO1, PDCD2, SERPINH1, RNMT, RNF149, PIGW, GEMIN7, STXBP2, KEAP1, RPS15A, CDC45, CLSPN, DEK, ALDH7A1, RBM23, COA5, MANSC1, UBAC2, MAGED2, FLNB, NDUFB1, CXCL2, PRNP, MTERF4, COX7B, CLP1, MT-ATP8, MYBBP1A, APOB, DDX52, PPP1R21, PSME1, EPRS1, GAN, UBE2J2, EIF4B, TMEM65, EGFR, SERPINB8, GSTM3, PTPN14, NUCB1, SERPINB9, DCBLD2, HNRNPR, KDM2A, ANKRD52, HDDC2, PXDN, MED14, HM13, LOXL2, LYPLAL1, UBXN4, TAF7, CCNB1, CCNH, DPP7, SESN2, H6PD, ATG101, UBE2S, TRIAP1, UHRF1, KCTD5, FUBP3, RRP36, RPL32, RNF20, DPYSL3, XRCC5, MPP2, IL1RAP, GALNT10, IKBIP, KIF5C, ERMP1, ECI2, LGMN, HP1BP3, APMAP, RBMS2, WDR46, WARS1, RBX1, WDR24, MTRR, C2orf76, HIBADH, ODF2, RPS13, AKR1A1, DICER1, YARS1, NIPSNAP3A, TOR4A, COX7A2, OAS2, UGCG, GPR39, RPS6KA4, FADS1, EGFL7, TRPM7, CTU2, CLK1, SLC1A4, TSPYL1, AIFM1, ASAH1, SLC9A7, NELFE, TSPAN31, VPS8, SPC24, GPATCH11, TIMM44, RNF40, SMTN, ECT2, CCS, IFIH1, APOE, GSTZ1, METTL5, IPO5, CNNM4, EYA3, TMX2, FBXO21, TIMELESS, PSMA1, G0S2, MGST3, PPOX, CFAP20, ALKBH3, EXOSC8, ARL8A, NDUFA2, PLD2, AUP1, HSPB8, MDH2, PBK, SEC14L1, RPL22L1, NARS1, CTTN, RNF2, PGRMC2, PLAUR, GRB2, PLGRKT, NANS, NIPSNAP2, PARP9, CDC25B, IFIT5, GATD3, FMR1, TIPE1, MAX, KNL1, IFI16, LSM14B, SHTN1, HLA-C, CCND1, TAP2, CDK7, SLIRP, CANX, LRRC59, DGLUCY, NHERF2, HEXB, CCNT1, NDUFB7, MAU2, TIPIN, TMEM242, RABGGTB, POC1A, PARP14, TADA1, RPL31, ANKS1A, PTP4A2, GNAI3, DLGAP5, ALG8, BCAR1, UTP11, GNL3L, HINT2, ACTR8, SLC38A10, EPS15L1, DDX10, RFLNB, PUS7L, H1-10, KPNB1, ZNF800, CDC34, SRPRB, MAEA, EIF1AD, PFKFB3, CTSC, RNF216, BTBD2, RPS29, WLS, ANGEL1, ETFA, SLFN5, ENOSF1, TYMS, IFI35, TUBB6, PFDN1, PALM, MRPS30, CHEK1, TAPBP, LACTB, HOXB4, SREK1, PDCD11, GLG1, PSMB9, INAFM2, NDEL1, BPHL, SLC7A5, CENPH, HLA-B, CUL4A, FLNC, TMED3, GNPDA1, SRC, ANLN, PRC1, MSRB3, CCDC85C, CTBS, AKR7A2, PTPMT1, RDH11, DLAT, IRAK1, CBX4, TMED9, RPS17, TRAM1, PGM2L1, EXD2, MARK3, H1-3, STEAP3, CRIP1, PRAF2, TGFBI, METTL16, AK1, HSPA5, RCC1, ACSF2, HDHD2, RAB11FIP5, GFUS, UGGT1, IAH1, DVL2, ANKRD27, NCAPG2, SKP1, SERPINE1, FDFT1, GDI1, DNAJC5, ALG2, TMUB2, RAC3, UBL5, HAUS1, CYBC1, C1orf50, SPTBN2, TMEM68, ESF1, NIBAN1, MORF4L1, ITM2C, PDXDC1, FBXO42, CYP51A1, RCN1, NAPA, RPL10, ATAD1, LITAF, HTRA1, ACOT13, WDR44, BIRC5, DGKE, CLSTN1, CAMK1D, TMEM263, MAGEA1, NAGK, SQLE, CKS2, IGF2BP2, FTL, TUBB4A, RPL34, PEX19, DISP2, CDCA8, LTBP2, SFXN3, MAP4K4, SPAG5, CLYBL, TTC39B, LSR, GKAP1, GYS1, S100A13, ARHGAP4, IFRD1, TERF2, RELCH, MAGEA12, CSTF2T, GTPBP2, LMNB1, NSUN6, LGALS3, PLSCR1, ZFYVE21, DTL, RPS9, ULK3, MKI67, TUBE1, MBOAT7, SLC38A1, SACK1D, RPS12, CTNNBIP1, BASP1, LIG1, IDH2, SRRM2, HMGA1, SLC38A2, PAIP2, UBE2D2, GRWD1, DDI2, LARP4, PLCD1, RNF181
